Gene lists read by software from the paper's tables and supplementary files (Rummagene). Names were converted to human gene symbols, whatever the organism studied; row order is not kept.

Genes (7): SCNN1G ERP27 MUC15 OVCH2 BTN3A1 PTPRQ TNNC1
Column: v1.xml-Table_3-Gene

Paper: PMC13801900
